Paper: PMC6527781
Source: Rummagene, which extracts columns of genes from supplementary tables. Genes are given as human symbols even where the study used another organism, and not in the table's order.

Column: fgene-10-00412.nxml--Unnamed_3
Caption: ADGRF5-ADGRF1, and CCND3 had the most significant dominance effects for protein percentage (Figures 4C,D; **Table 6**)  Significant dominance effects of percentage and fertility traitsMOCS1SMPD5DGAT1PLEC (u)SUPT3HRUNX2ADGRF5-ADGRF1CCND3SIPA1L3AFF1
Genes (6): CEP97, GC, NPFFR2, PRLR, SHROOM3, SLC4A4

Column: fgene-10-00412.nxml--Candidate_gene
Genes (8): AFF1, CCND3, DGAT1, MOCS1, PLEC, RUNX2, SIPA1L3, SUPT3H
